Paper: PMC4352295
Source: Rummagene, which extracts columns of genes from supplementary tables. Genes are given as human symbols even where the study used another organism, and not in the table's order.

Column: 13104_2015_Article_973.pdf-11-Gene
Genes (8): IGF1 TUBB ACTB NR3C1 RPLP0 PPIA G6PC1 HPRT1
